Paper: PMC11227546
Source: Rummagene, which extracts columns of genes from supplementary tables. Genes are given as human symbols even where the study used another organism, and not in the table's order.

Column: 41598_2024_Article_66061.nxml-Table_2-Kidney; 41598_2024_Article_66061.nxml-Table_3-Kidney
Genes (10): HSPB7, PGC, HGF, COL11A1, KCNE5, C16orf89, IFI44, LYPD6B, APOD, BCAT1

Column: 41598_2024_Article_66061.nxml-Table_2-Pancreas
Genes (10): HGF, NKAIN4, LYPD6B, KCNE5, PGC, IFI44, BCAT1, COL11A1, IRS4, NTM

Column: 41598_2024_Article_66061.nxml-Table_2-Unnamed_5; 41598_2024_Article_66061.nxml-Table_3-Unnamed_3
Genes (10): PARD3, IFI6, C5, PLOD2, STC2, MERTK, TMX1, ADAM9, IGFBP3, GCLM

Column: 41598_2024_Article_66061.nxml-Table_2-Unnamed_7
Genes (10): ZWINT, GTPBP4, MEX3D, MRPL3, PARD3, PIK3IP1, ADAM9, PLOD2, GCLM, STC2

Column: 41598_2024_Article_66061.nxml-Table_2-Unnamed_9; 41598_2024_Article_66061.nxml-Table_3-Unnamed_6
Genes (10): PPP1R10, PSMB8, TGFBR3, RRAD, COXFA4L3, GPBAR1, MAP1LC3B, UGT2B17, UGT2B15, SH3BP4

Column: 41598_2024_Article_66061.nxml-Table_2-Unnamed_11
Genes (10): GPBAR1, RRAD, COXFA4L3, SOX9, PPP1R10, RCOR1, TAFA5, USP22, H2AC6, PSMB8
